Paper: PMC4170574
Gene lists read by software from the paper's tables and supplementary files (Rummagene). Names were converted to human gene symbols, whatever the organism studied; row order is not kept.

Column: NIHMS613260-supplement-supplement_1.pdf-13-Unnamed_1
Caption: **Supplementary Information**
Genes (12): SLC24A4, IRF4, MC1R, KITLG, OCA2, HERC2, TYRP1, SLC45A2, SLC24A5, EXOC2, TYR, ASIP

Column: NIHMS613260-supplement-supplement_1.pdf-18-Gene
Caption: **Supplementary Information**
Genes (7): ALDH2, EDAR, CYP3A5, CYP3A4, AGT, KITLG, ABCC1
